Paper: PMC12490683
Source: Rummagene, which extracts columns of genes from supplementary tables. Genes are given as human symbols even where the study used another organism, and not in the table's order.

Column: mmc3.xlsx-Sheet1-Unnamed_1
Genes (101): PXDN CHST5 CTDSP2 MYO15A KMT5A LRP1B CDC27 OR1B1 RIN2 DNM3 ERCC6 MTCH2 C20orf96 MUC2 CCDC175 OR2L3 NOD2 SANBR PRDM6 ZNF519 DNASE1L1 DNAJC16 SVEP1 TMEM132D NLRP4 NFE2L1 WNK2 MPP4 FABP9 PNLIP C11orf91 GXYLT1 ABHD14A INSIG1 CDK12 PER3 PCSK7 SLC7A8 KRTAP4-3 CIMIP2B SALL3 DDX51 KLF1 GPR137 RNF10 NELL1 APC2 SORBS1 TP53 KRT33B LRP2 B3GNT8 STBD1 TCTN2 DRC9 CTBP2 CHD2 VSTM4 INPPL1 CNN2 ZNF777 ATP8A1 MUC21 TDRD6 GTF3C5 RELN VPS13B TRIP10 KIF26B FSD1 WTIP WWP1 ENOSF1 EFCAB5 TMUB1 MAEL PTEN TAS2R46 IGFN1 KDM4B UGT1A6 TDRD5 GLP1R ERCC6L2 MUC16 FCGBP ADCY1 MUC3A SETD5 PKHD1L1 METTL23 PLEKHG6 CRYBG3 TBL3 ABCA13 STK32A KPNA5 TMEM82 LRP10 BSN KLHL31
